Paper: PMC11446024
Gene lists read by software from the paper's tables and supplementary files (Rummagene). Names were converted to human gene symbols, whatever the organism studied; row order is not kept.

Column: 13048_2024_1524_MOESM1_ESM.xlsx-Supplementary_Table_S1-Unnamed_2
Genes (319): RBCK1 TACC1 MATN2 CHD4 DDX49 DHRS1 PHF2 ABCB4 NXNL2 BAIAP2L1 GPC1 ANKMY2 VIPR2 RXYLT1 AK6 CLMP NUCLEOLIN CACNB4 PROS1 PLOD1 LRRFIP1 HIPK3 SERP2 LTO1 IGF2 MCUB NUDT2 RRAGD WDR18 GPX7 OSER1 CRY1 DTWD2 MLLT10 GIMAP2 IKBIP SLC47A1 ZNF552 SETD9 NOS2 UBXN6 HMGN1 RAB2A FDX1 TNFSF13B C19orf44 DPP4 NUDT9 FFAR1 RTP4 GBP6 TRA2A RASSF4 KIF24 DRAM2 TXNL1 BCAR3 CEP20 SMLR1 JPT2 PTPN13 LRRC43 SLC4A11 CYTL1 INPP5B MTRFR ASB4 POLE GEN1 ALDH8A1 EPM2A BIRC7 SCCPDH LMO7 DNM1L CFAP44 PLEKHN1 TBC1D9 UBE2L3 NEGR1 MKKS PDPR NCAM1 CCNB1IP1 HM13 PHF1 PPIL3 CHL1 COPRS C5 ALDH1A1 CACNA1D GOLGA8A ZNF587 TLR1 LTBP2 MIF INPP5K BTG2 GPR19 GABRR2 POU2AF1 TES MAEA ERGIC2 NICOL1 DOCK4 TMEM204 RO60 SQLE CDC42 EIF4E UBR2 VASH1 SLC8A1 CYP4V2 LTB4R UTP25 RSRC2 NARS2 ATXN1 CCDC32 SYNJ2BP XCL2 ANXA1 NAPG DHTKD1 GAREM2 RTCA PRKAR2A ATP10D GLYR1 CD82 IL16 NTSR1 RBP4 FTH1 NFIA DNAI7 BABAM2 GOLGA8B XPNPEP3 CABP5 SLC31A1 HSBP1 PHLPP1 COX16 MS4A14 XPO4 CNGA4 MCCC1 ZNF273 RAC1 KAT14 AHR METTL27 PRKCA MGAT5 SLC25A1 CD2 MVK DDX39B RDH10 HSPA14 ACSS3 GRB2 FSIP1 TFCP2L1 AAR2 KIF21B DCAF10 KCTD10 OR2B8 SCRN2 ZNF738 BLOC1S3 DDX17 CCDC170 B3GAT1 PEX6 BIN2 AKAP19 RNF135 ZFP57 UBE2S LRRC75A HLCS VAV3 ZNF587B RPS27L LYG1 PSMC5 REV1 MSH2 YJU2 SLC45A1 BAZ1A RPTOR PERM1 FYB1 SMO KLRB1 UBE2B EIF4B HIVEP2 PLA2G12A CASP2 TAMM41 G6PC2 CARD14 FBP1 ADD3 AKAP7 KLHDC7A RMND5B TTC32 ZNF787 UBASH3B TMEM107 L3MBTL1 INSC HYAL3 COMT MKRN2 RPL29 CABLES2 RNF166 CHRAC1 NEIL2 PTPRM FASTKD4 WDR27 SDHA BEST3 LPAR5 CPEB2 SFT2D2 DNTT TPM1 SPTLC3 FAM81B POLI IFT57 CDKN2D TUBB2A ZNF503 SLC5A11 SERPINI1 MAP1LC3A BTD TRAF3IP2 MED27 CCNG1 OPA1 PRSS57 CITED4 EXOC3 CEP78 GART ID3 EXOC4 PRIM2 ACAD8 SMYD3 PHOSPHO1 PPP1R9A STX4 TTC4 INTS4 ALDH7A1 TSHR FAM227A C1orf162 ALKBH7 TBCB MACF1 ZNF202 SAP30L CTNNAL1 MLKL TRIM34 OTUD7A FBLN7 CPQ SPMIP5 HS6ST1 STX18 LMBRD1 EXOC2 ANK3 ENY2 FANCE FBXO15 COX19 DYM MINAR1 FAM114A1 STK17A TSPAN17 RASA1 GPM6A PRXL2B TREM1 KDM2B SLC25A26 RGL3 NDEL1 RELB NIF3L1 CENPC PTPRN2 ILRUN CDK5RAP2 GAA CCR4 BIVM RSU1 EIF2A ZNF596

Column: 13048_2024_1524_MOESM1_ESM.xlsx-Supplementary_Table_S1-Unnamed_3
Genes (319): LTBP2 BIN2 POLE DDX17 L3MBTL1 RNF135 MATN2 STX4 SLC25A26 INPP5B RSRC2 UBR2 DNAI7 BEST3 EIF2A RTCA PTPRN2 NUDT2 PHF1 CASP2 GPX7 COPRS TFCP2L1 GEN1 NIF3L1 GABRR2 ABCB4 TBCB C19orf44 OPA1 VAV3 CACNB4 TMEM107 ACAD8 VIPR2 NUCLEOLIN ENY2 HYAL3 KDM2B DDX49 PERM1 SERP2 RASSF4 CD2 RAB2A PROS1 BTD COX16 ZNF552 ALDH1A1 CDC42 TRA2A RAC1 TXNL1 ZNF587B PRIM2 FBXO15 TRAF3IP2 NFIA STK17A DNM1L UBXN6 TBC1D9 LMBRD1 HLCS OR2B8 CHRAC1 LYG1 CABLES2 FTH1 PPIL3 SETD9 AHR FASTKD4 RO60 IL16 FDX1 FAM81B ZNF596 XPO4 ATXN1 RNF166 TREM1 CEP78 INTS4 MLLT10 SLC4A11 NUDT9 TMEM204 POU2AF1 MLKL FANCE PLA2G12A NEIL2 HM13 SFT2D2 SLC5A11 TTC4 SYNJ2BP FBLN7 GAREM2 SDHA RPS27L TRIM34 RBP4 CPEB2 GSTT1 RASA1 XPNPEP3 CNGA4 MKKS GIMAP2 ATP10D BIRC7 UBE2L3 ACSS3 SLC25A1 GART PTPN13 CDKN2D NEGR1 TSHR EIF4E LTO1 MINAR1 ZNF503 YJU2 UBE2B DTWD2 MAP1LC3A POLI PRSS57 GLYR1 CCNB1IP1 ZNF587 RELB MS4A14 ALKBH7 WDR27 TACC1 PHOSPHO1 EXOC4 HMGN1 MCCC1 ZFP57 ANK3 NARS2 BAZ1A TPM1 MACF1 ADD3 SPMIP5 CCDC32 PDPR SMLR1 COMT PHF2 FAM114A1 DNTT GPM6A ZNF738 ANKMY2 RBCK1 HIVEP2 LMO7 RRAGD CTNNAL1 CCR4 MGAT5 KLRB1 HS6ST1 CCNG1 CENPC CD82 RPTOR PLEKHN1 KCTD10 BCAR3 HSBP1 MTRFR G6PC2 GOLGA8B BAIAP2L1 CFAP44 CEP20 PEX6 KLHDC7A CRY1 UTP25 EPM2A REV1 TES ZNF787 SCRN2 NTSR1 TUBB2A IGF2 LPAR5 ID3 FBP1 ZNF202 SPTLC3 CABP5 HSPA14 ANXA1 ALDH7A1 KIF21B SMYD3 AKAP19 TLR1 LRRC75A PRXL2B STX18 RMND5B NDEL1 NCAM1 FYB1 PHLPP1 NICOL1 GAA RXYLT1 CHL1 TTC32 GPC1 LRRFIP1 IFT57 TAMM41 DOCK4 PLOD1 WDR18 GRB2 CARD14 DDX39B DRAM2 KIF24 HIPK3 XCL2 C5 SLC47A1 CPQ SLC31A1 SERPINI1 FFAR1 MVK DYM AKAP7 ILRUN CHD4 NOS2 C1orf162 BIVM BTG2 UBE2S COX19 RPL29 B3GAT1 TSPAN17 OTUD7A SAP30L UBASH3B AAR2 EXOC2 PPP1R9A IKBIP CACNA1D LTB4R SLC45A1 RDH10 EIF4B DPP4 SQLE INSC DCAF10 PSMC5 MIF PRKCA SMO OSER1 RSU1 NAPG ALDH8A1 BABAM2 ZNF273 TNFSF13B TAF9 ERGIC2 MAEA GPR19 INPP5K GBP6 LRRC43 RGL3 MKRN2 EXOC3 ASB4 BLOC1S3 DHTKD1 VASH1 RTP4 FSIP1 GOLGA8A CYTL1 SLC8A1 NUDT3 CYP4V2 CITED4 MED27 FAM227A DHRS1 PRKAR2A SCCPDH MSH2 NXNL2 CLMP PTPRM METTL27 MCUB CDK5RAP2 CCDC170
